Gene lists read by software from the paper's tables and supplementary files (Rummagene). Names were converted to human gene symbols, whatever the organism studied; row order is not kept.

Genes (505): AIF1 GRB10 C1QL1 CHI3L2 CLGN THBS1 PLAU CCL18 LYVE1 MMP7 F13A1 TSPAN7 COL15A1 CLIC1 TTYH1 FHOD3 ACTL6B TAGLN3 NBEA TWIST1 CD53 LGALS1 PSAT1 TNFAIP6 VSIG4 ALOX5AP ADGRL3 BIRC3 BCHE RGS2 SUSD5 SASH3 EYA1 GNAO1 TGFBI ABCC3 CASP1 KIF5C TIMP1 CPVL SNAP25 YAP1 CAPG RRAS TNFSF10 SRPX2 SERPINH1 GABBR1 TAGLN2 TCIRG1 RNFT2 CHGB CHRDL1 SLPI NPPA COL1A1 FABP5 C3 BEX1 LTF SLA CTNND2 CYTIP KIT MAFB MCUB MICA FAS GLIPR1 DCX CEMIP CSPG5 BCAN IL10RA KCND2 INAVA ITGB2 IL6 STAB1 DSG2 GNG4 SDC2 EVI2B EFEMP2 PTGS2 EFEMP1 NNMT MYL9 PTPRC P3H2 BRINP3 INA SLC1A1 DKK1 APOD LUM S100A9 CRMP1 PLA2G2A ATP6V1G2 FGF9 PRKCZ CTSC ITGA5 SHC1 STEAP3 IFITM3 MNDA SYNPO GDAP1L1 COL8A2 NDRG2 PLAUR CNIH3 COL5A2 TPBG RPRM TMSB15A IFI30 THBD TLR2 ZFPM2 S100A11 ICAM1 SERPINA1 TNFRSF1B RNASE6 MXRA5 TNFRSF12A ADM MRC1 HCK IER3 PTBP2 CDH10 NR2E1 RARRES1 PCOLCE LOX CCL8 KDELR3 TRIM22 LIF SH3GL2 CAV1 RAPGEF4 LOXL1 C1RL IBSP PTGS1 POSTN EPCIP SFRP4 RASL10A STAC GBP1 AMIGO2 TAGLN TYROBP CYBRD1 AHNAK2 PDPN ACSS3 ANPEP NMNAT2 OSBPL3 B3GAT1 PAMR1 ANXA4 ALDH1A3 STMN4 TUBB4A THSD7A GPR183 CHI3L1 BACE2 CXCL14 SLAMF8 BNC2 PYCARD FCER1G FNDC3B ANXA2 GRIA2 COL6A2 FXYD7 REEP1 NAMPT MOXD1 DPP6 SCN3A IGFBP3 HP NOVA1 SOX4 PLAAT4 SERPINE1 SOX11 MS4A6A SLC67A1 KCNB1 THEMIS2 ACTN1 IL7R CCL20 SNTG1 CPQ SUSD4 CA10 SIRT2 SERPINF1 BCL7A SQOR NRXN1 GPM6A GPR17 XYLT1 ERAP2 SCN3B CLEC7A SCG3 HMOX1 HS3ST3A1 CENPF CPD CD163 GBP2 GFPT2 TFPI2 CD44 MYOF CHRNA9 CRB1 ARPC1B SRGN CYP1B1 G0S2 ATP1A2 PKIA VAMP8 CD14 RALYL MDFIC OSMR TNFRSF1A MXRA8 CEBPD SDC4 CFH FMOD GPNMB CP STXBP1 FZD7 FLRT1 NIBAN1 CLEC5A CXCL2 ACOX2 LRRTM4 CCR1 WIPI1 RTN1 PCSK5 MBP TMEM100 MVP ELAVL4 TRIM38 NCF2 NUDT11 ETNPPL DSCAM RARRES2 SNAI2 ICAM3 C1R MAN1A1 FHL2 MAP3K8 STEAP1 FBN1 LUZP2 PGAP4 PLAAT1 NCAN MYT1 DNM3 CD24 DUSP26 ABAT PEG3 PLTP RNASE2 PYGL BCL2A1 ERBB3 RNF144A NMU ASS1 TOX3 ANGPT1 SLC2A3 FAP CA12 DGKB NKX2-2 IGFBP6 CXCR4 TNFAIP8 SNAP91 C1S INSM1 NRP1 MLLT11 FXYD5 ANXA1 TDO2 ARSJ SLC2A10 STOM CXCL3 STMN2 AMOTL2 MARCKSL1 MAP2 GSAP DCN GADD45G FXYD6 DRAM1 ASCL1 PPIC DIRAS3 CXXC4 S100A4 SLITRK2 OLFML2B CCL2 PRSS23 AQP9 COL6A3 FSD1 C5AR1 LYZ CBS RIT2 LTBP1 CAV2 RUNDC3A NPC2 UGT8 FA2H COPZ2 IL13RA1 CNTN1 LRRTM2 ALDOC CAST NAP1L3 PCSK1N VCAM1 CFI LGALS3 CAVIN1 SOD2 PLP1 DDX25 CDK5R1 DYNC1I1 TNFSF13 TCIM PLA2G5 ASPN CXCL10 CXCL6 LAMA2 LAMB1 PID1 DGKI EMP3 FKBP11 SOX10 BHLHE40 RCAN1 CLEC2B FCGR2A ZNF217 TCEAL2 WASF1 MYOT SP100 FBLN5 OMG FCGR2B MAPT RGS1 TNFRSF11B NCALD RBM47 CCN1 ELMO1 SMAGP BCAS1 RAB33A BST2 PLBD1 UPP1 NOL4 FGF12 DLL3 HRH1 SYT1 RBMS1 MSTN PIPOX C3AR1 C2 CAMTA1 PLP2 PLS3 S100A8 SAMSN1 CD58 AEBP1 DAAM2 PROS1 IQGAP1 OPCML TNC CSTA COL3A1 CH25H PROM1 P4HA2 FCGR2C WWTR1 OLIG2 MGP SCN1A ARHGAP29 IFITM2 CHST2 CELSR3 NSG2 HAMP FERMT1 CXCL8 DPYD DSE LY75 LTBP2 CLASP2 CTSS CYFIP2 ATAT1 FCGBP MAGEH1 DYNLT3 PAK3 FGF13 C1QA MAN1C1 TMBIM1 CDC7 KLRC3 PI3 ANGPTL4 ZNF804A RAB32 LSAMP EMP1 OLFM1 NRXN2 COL1A2 TNFAIP3 PDGFD MS4A4A CKB SRPX SERPING1 HCLS1 EPHB1 S100A10 MOG TREM1 RAB27A SDC1 KIF21B TMEFF1 PDLIM4 SATB1 CEBPB GABBR2 ADAMTS1 COL5A1 TMEM35A SERPINB1 PTPRD CRISPLD2 PAK5 RASL11B PTX3 PLPPR1 LY96
Column: 41388_2022_2295_MOESM25_ESM.xlsx-DEG_TCGA_HGU133_Database-Supplementary_Table_S3a_Differential_expression_genes_between_mesenchymal_subtype_GBM_and_proneural_GBM_in_TCGA
Caption: Supplementary Information. RARRES2, which encodes chemerin, was finally selected for further investigation (Supplementary Table **S3**)  Supplementary Table S3

Genes (721): ADGRA1 SUSD5 CXCL10 ITGB2 LIF SOX6 MAP3K7CL SCG3 SLPI RNF149 EFEMP1 MYOF ATP1A3 TMEM178A THSD7A CNTN1 TLR1 DYNLT3 LSAMP PAK3 CD24 ZNF217 ADAM9 STEAP1 MOG TMEM170B SLC1A6 RIPPLY2 UBE2QL1 CP UGT8 BHLHE40 SCN3A NKAIN1 LTF SAPCD2 STMN2 CHPT1 GIMAP2 LYN CD58 CXCL5 PROCR BSN EGR2 AMPH RGS18 DGKI RBMS1 FCGBP TLR2 MYT1 LTBP2 PGAP4 SEZ6L RFTN2 ASPN KCND2 FAM222A EMP2 MN1 TOX3 HCLS1 PLCB4 IL6 GNG4 SLC6A1 CMTM5 ANXA2 CDK5R1 HAMP ACTL6B COL8A1 C6orf141 RNASE4 COL3A1 F3 PHYHIPL C1orf162 C1QB ASTN1 PHACTR3 SYNPR DAAM2 DKK1 LINGO1 CA10 ANG IL10RA CAPG LAMB1 MEX3A SRPX CD55 SULF1 S100A9 TMEM154 EFNB2 ENAH ABAT C3orf70 ANXA1 CRACD DUSP26 FXYD6 CHSY3 ITGBL1 USP53 CKB RAB9B EVA1C RUNDC3A PKP4 CXCL9 MAN1A1 SERPINB1 TAGLN SYNC TNFAIP6 SLA PMEPA1 FABP7 NCAN IRF1 MARCKSL1 NPPA SCN2A CTTNBP2 CCN1 CDH10 ST8SIA4 RAB33A CYTIP LOX LHFPL4 LGALS1 IFI30 CFH SEC61A2 FA2H COL1A2 ACTN1 AEBP1 GNAO1 CASP1 DDIT4L SERPING1 MAPT NOVA1 CXCL13 FHOD3 PRSS23 GRM3 PLA2G2A LRRN1 GDF15 GNAI1 GPR17 PLXDC2 TCEAL2 C1RL C1QA SLAIN1 SDC2 CTBS ISG20 ZNF488 MYADM GALM CYFIP2 MYO1E SRPX2 KCNT2 PEG3 MSN IL7R STMN4 SQOR MYEF2 PTGS1 GCH1 IL17D CAMTA1 NKAIN3 CD93 FGF13 EMP1 HMOX1 MDK ASCL1 DCX ZNF600 SLITRK2 CNTN3 SNX22 KIAA1549 TSTD1 SLC10A3 IGFBP2 CHRNA9 DOK6 PLP2 GPC4 HOXB7 NFKBIZ KCNH8 ANGPT1 FGF12 FAM107B B3GAT1 PLAAT4 COL1A1 HS3ST3A1 GPR183 NFE2L3 CRIP1 FAP PPIC CASP4 TNFRSF12A TENT5A CA12 TMEM71 CEBPD COL5A1 CXCL6 NEUROD1 MCUB RIMS2 RGS1 EMILIN1 TCIM NRSN1 SMAGP CPNE5 PLAUR ARPC1B ETNPPL BCAS1 B3GALT2 MMP9 SEPTIN3 SERPINF1 MAP3K8 CLIC1 PLPPR5 C3 SELENOM RIT2 SLC16A10 RRAS CELSR3 KIF21B PCP4 MNDA SLC16A3 FBLN5 SLITRK1 NAMPT ICAM1 STC1 CH25H SHD SNAI2 SERPINE1 FABP5 IGFBP6 SP100 PSAT1 TREM1 C5AR1 ELAVL4 ST6GAL2 NXPH1 RPRM CARD6 PCSK1 BIRC3 ALOX5AP GRIA2 CDH13 GLMP GPR158 ZNF804A ANXA4 METRNL LRRC3B MT1M GPR84 SLC1A1 RAC2 ALDH1A3 SLC2A10 GNA15 GRIA4 SDC1 TMEM35A ZNF711 TNFAIP8 ACSS3 TNFRSF1B CDKN1A PLAGL1 PCSK1N OPCML COL15A1 IQGAP1 ONECUT2 SNAP25 NEGR1 DAB2 CEBPB INA NRXN2 CCDC102B ITGA7 SOX10 PDZRN4 FMOD NTRK2 PROS1 PLAU WWTR1 CSPG5 TGFBI INAVA PI3 IFI16 IFITM3 MOBP ATP1A2 KCNN2 DCN COL8A2 NPC2 VMP1 GBP3 POGLUT3 FYB1 PYCARD FNDC3B SLITRK4 GBP1 S100A11 ALDOC STXBP1 BNC2 PLAAT1 MYL9 FCGR2B OLIG2 WASF1 KLRC3 RARRES2 OLIG1 ASS1 AMIGO2 ZFP36 TNFRSF1A GLIPR1 KCNE4 CYBRD1 GDAP1L1 GABRG2 IGFBPL1 POSTN NKAIN4 STOX2 ANKRD46 FBLN7 LRRTM2 PTGS2 GFPT2 VANGL2 OCIAD2 SOX4 GEM SDC4 KCNB1 SYTL2 TMT1B RAPGEF4 NCF2 TWIST1 SPHKAP PCSK2 MS4A4A ITGA3 SLFN12 VASN S100A8 CXCR4 FBXO32 NKX2-2 INHBA HRH1 FCER1G PDLIM1 MMP7 ADAMTS1 CXCL3 KIT SERPINH1 HES6 G0S2 GABRB3 CD69 GPM6A AMER2 CRB1 COL5A2 FUCA2 CXXC4 CHST9 ARSJ ARHGAP18 SHC1 SHROOM3 IL1R1 BEX1 RAB27A DCT NIBAN1 MLLT11 NUDT11 MAP2 TNFRSF11A CAVIN1 EMP3 DDX25 SPAG4 TUBB4A GADD45G GAD1 COL6A3 BEST3 SWAP70 PDE8B SERPINA1 GPX8 SLC16A9 FHL2 ADM SAMSN1 CTSK SMIM3 IFITM2 ZNF738 RNFT2 PIPOX ISLR MOXD1 GPSM2 SAMD9 KDELR3 TMBIM1 ITPRIP EFEMP2 SLC25A43 TAGLN3 SATB1 NAT1 NAP1L3 GPR65 PLPPR1 VAMP8 CNDP1 ARK2C HCK MAPK8 ADGRL3 PCSK5 TAGLN2 TSPAN7 TCIRG1 C1S DDB2 RPS15A ACOX2 FCGR2C OLFML2B KLHL23 WASF3 RTN1 IL1B TNFAIP3 FLNA SLAMF8 UPP1 SNAP91 NDRG2 AQP9 IL13RA1 SLC67A1 NETO1 SYT1 CFI ASRGL1 CCL2 F13A1 GPNMB OSMR PDIA5 C1QC CRMP1 VSIG4 LY75 MSR1 PPP1R16B CPQ BRINP3 PSD2 GNAL SLITRK5 ADORA3 SLC16A14 RDH10 BST2 FXYD7 OXTR CSTA CTNND2 DPP4 SOX8 LY96 CLGN VSTM2A PKIB CD200 ADAM12 CFB MEX3B C1R DSCAM YAP1 EYA1 SLC24A3 CAV2 FOSL2 THBD ATP6V1G2 PTX3 CYP1B1 LRRC8B CD14 GXYLT2 AMOTL2 ZNF300 IL15 LHFPL3 REEP1 RNF135 STEAP3 CPVL TTYH1 TNFSF10 CD163 CPLX1 MS4A6A MSTN ZCCHC18 GBP2 MICA PLS3 SPOCD1 KCNJ10 MPPED2 PYGL DPP6 HSPA6 TNFRSF11B PLSCR1 LRRTM4 MRC1 SMOC1 TMEM158 BCL2A1 FZD7 CCL8 TAFA5 AHNAK2 MR1 HEXB CDH18 CHGB CHD7 SCN3B FAS SLC17A6 CADM2 S100A10 NNMT DIRAS3 FAM20A BCAN CCL20 PTPRC SOX11 PKIA EPHB1 LOXL1 THEMIS2 CXCL8 MOB3B CAVIN3 RNASE2 LGALS3 FCGR3B RNASE6 ANKS1B PPM1E GRB10 CELF5 ERRFI1 VXN GJB2 PLTP ENHO PLLP CCR1 NTN4 OSBPL3 DNER PDE2A CHI3L1 GPR137C NAP1L2 PLP1 SALL3 USP54 KIF5C BACE2 ABCC3 IBSP CLASP2 SPON1 TMEM132B OGN NOL4 CTSS CSRP2 XKR4 S100A4 CSF2RB NSG2 COL6A2 MVP SFRP4 SAMD9L TRIM6 ATCAY CENPV PAK5 OLFM1 IL1R2 RALYL LRCH2 TRIM22 IER3 CAV1 C3AR1 TFPI2 CTSC CD109 MYH9 PCOLCE LYVE1 DLL1 JUNB SYT13 RARRES1 LRRC4 LUM SBK1 PDPN IGFBP3 BCAT1 CHI3L2 GSTA4 BCHE ELMO1 PLEKHH1 GLCCI1 SH3GL2 JPH4 PABPC5 CAST OMG PITPNC1 C2orf80 ELAVL2 FKBP5 CD44 GABBR2 SCIN TIMP1 KHNYN AIF1 GSAP FLRT1 CLEC5A SYT4 FAM114A1 CXCL14 LAMA2 ITGA5 WIPI1 APBA2 JADE3 NRXN1 SRGN NBEA GALNT13 XAF1 CLEC2B SLC2A3 PLA2G5 CSMD3 DPP10 MXRA5 CHRDL1
Column: 41388_2022_2295_MOESM25_ESM.xlsx-DEG_Gravendeel_Database-Supplementary_Table_S3e_Differential_expression_genes_between_mesenchymal_subtype_GBM_and_proneural_GBM_in_Gravendeel
Caption: Supplementary Information. RARRES2, which encodes chemerin, was finally selected for further investigation (Supplementary Table **S3**)  Supplementary Table S3

Genes (72): TNFAIP6 MMP7 OLFML2B DKK1 THBD RARRES1 GPR183 IL13RA1 LGALS3 C1R EFEMP1 TNFRSF1A SP100 CHI3L1 TNFRSF11B IL6 MAN1A1 TLR2 TAGLN2 COL1A1 CTSS IL7R S100A10 COL8A2 CCL8 RGS1 SERPING1 CD14 IFI30 CXCL6 CLIC1 MAP3K8 TMBIM1 LY75 ASPN RARRES2 NCF2 CAV1 TNFAIP3 SDC4 RNASE2 FCGBP ANXA2 COL6A2 KDELR3 PCOLCE CSTA PLAU AIF1 SRPX2 SQOR DCN HCK IFITM2 IGFBP6 C3 TCIM PTPRC BCL2A1 SLPI S100A8 LAMB1 C1S PLAAT4 GFPT2 CCL2 IL10RA NIBAN1 CFI SAMSN1 NNMT LTBP2
Column: 41388_2022_2295_MOESM25_ESM.xlsx-Intersection_in_Three_Datasets-Supplementary_Table_S3g_Intersection_of_differential_expression_genes_and_correlation_genes_in_three_datasets
Caption: Supplementary Information. RARRES2, which encodes chemerin, was finally selected for further investigation (Supplementary Table **S3**)  Supplementary Table S3

Genes (26): CCL2 C1R C1S RARRES2 CSTA TNFAIP6 IL7R CCL8 THBD CFI TMBIM1 LGALS3 S100A8 EFEMP1 CHI3L1 RNASE2 COL6A2 RARRES1 SRPX2 SERPING1 CD14 TNFRSF11B PLAU LAMB1 MAN1A1 IFI30
Column: 41388_2022_2295_MOESM25_ESM.xlsx-Log_Rank_P_Value-Supplementary_Table_S3h_Intersection_of_genes_having_prognostic_value_in_GBM
Caption: Supplementary Information. RARRES2, which encodes chemerin, was finally selected for further investigation (Supplementary Table **S3**)  Supplementary Table S3

Genes (21): S100A8 RARRES1 LY75 COL8A2 CHI3L1 SERPING1 TAGLN2 IL7R CCL8 MMP7 FCGBP TNFAIP6 IL6 IFI30 CSTA RARRES2 CCL2 COL6A2 SLPI COL1A1 LTBP2
Column: 41388_2022_2295_MOESM25_ESM.xlsx-Log_Rank_P_Value-Unnamed_2
Caption: Supplementary Information. RARRES2, which encodes chemerin, was finally selected for further investigation (Supplementary Table **S3**)  Supplementary Table S3

Genes (30): THBD RARRES2 SERPING1 RARRES1 RNASE2 SRPX2 SDC4 CCL2 TMBIM1 LY75 TNFAIP6 CLIC1 CCL8 LTBP2 S100A8 C3 ANXA2 CHI3L1 CXCL6 C1S PCOLCE IFI30 IL6 TAGLN2 LGALS3 C1R NIBAN1 FCGBP COL8A2 TNFRSF11B
Column: 41388_2022_2295_MOESM25_ESM.xlsx-Log_Rank_P_Value-Unnamed_4
Caption: Supplementary Information. RARRES2, which encodes chemerin, was finally selected for further investigation (Supplementary Table **S3**)  Supplementary Table S3

Paper: PMC9122825
